Gene lists read by software from the paper's tables and supplementary files (Rummagene). Names were converted to human gene symbols, whatever the organism studied; row order is not kept.

Genes (1849): PNPLA7 MID1 SPHK1 ANKUB1 MAPK9 AUP1 SCAF11 RNF222 SQSTM1 ARL8A RNF113A DCAF5 USP17L26 SFTPD KCNA10 KCTD13 TP63 ZBTB43 RNF207 UBL5 GLB1 AIRE SH3RF2 UBE2B ITPR1 TRIM74 NAGPA BIRC3 BTBD17 SZT2 ITM2C SPSB3 AKT1 BAG3 SIAH2 ASB3 VHL TRIM34 MINDY3 FBXO3 TRIM61 TRIM35 MARCHF10 BRSK2 KLHL12 TRIM5 OCA2 FBXO16 ENTPD4 MTMR8 ZBTB37 UBE2J1 STX17 VPS33A CD74 LGMN USP22 PSMD9 MEX3C UBE4B ZNRF2 RNF122 MAN2B2 UBE2D2 CLN5 SLC31A1 RNF41 LPL TMEM175 TRIM48 TRIM8 CTSO KLHL3 RNF214 AREL1 UBA7 RNF32 HLA-DQA2 KLHL10 CTSZ FBXO32 PIKFYVE SPHK2 ZC3HC1 LAMP2 MEX3B FBXL22 DRAM1 FLOT2 PRTN3 KDM2B FBXL15 SH3GLB1 FBXO21 COA7 FBXW8 PSMC3 TCAF2 GPR137B ATP6V0A1 UBE2O BACH2 MYLIP GTF2H2 HYAL2 RNF183 NFE2L2 USP25 NSD3 TOPORS IL4I1 ANKRD13A NUAK1 PCYOX1 KLHL22 BAZ2B NSMCE3 FBXO7 PSMC3IP RNF5 CAPN1 HLA-DQB2 RAB5C AP3M2 VPS35 KLHL34 BCL2 DCAF11 RFPL2 PEDS1 FBXO4 BIRC5 USP17L24 RNF20 TP73 RNASE1 MYC ZBTB7A TRPC4AP PAN2 AGA PSMC6 SHKBP1 GPR137 ATP6V1D RAB33B CASP3 MTMR14 ERBB2 KLHL30 HLA-DOB BABAM2 ATP11C NSFL1C ADA TP53INP2 LNX2 TRIP12 NPRL3 ATG16L2 KCNV2 CTSS RFPL1 TLR9 PLBD2 KCTD1 EIF4G1 USP28 HERC4 USP16 TOM1 CFLAR TNFSF10 MARK3 PSMG3 PSEN1 RACK1 ADRB2 FAU TMEM97 NSMCE1 PHF20 ECT2L FBXO9 VASN HECTD1 SRGN BTBD1 SNAPIN TSPAN8 SYTL4 LRP2 WSB1 UBE2E1 AP1G1 NOSIP FBXO40 FNIP2 VPS39 ASB17 PRCP VPS41 FSD1L UNKL TNIP2 HSPA8 DPF1 SIRT1 CST7 BRPF3 TP53 RFPL3 SLC29A3 FBXL3 JADE1 MARCHF3 UBA1 UBA2 RSPRY1 UBQLN2 ANXA11 SOCS2 KLHL9 SMPD1 NRG3 LRBA CPQ GAN SEM1 KCTD17 CDKN1A SUMF1 E4F1 ASB4 GNAI1 ZBTB1 ATP6V0A4 CREG1 MLST8 SGK1 FKBP1A RNF151 PIAS3 PEX10 PPP1R15A ZFAND4 KCTD3 TRIM65 CBLL2 TRIM32 GZF1 RHEB CD63 PSMD11 KDM5C UBE2E3 USP17L28 KLHL20 BIRC6 CBX4 UBE2S TRIM40 EIF2AK3 KCTD19 STARD3 ARIH2 UBE2I CAMK2B PSMD1 USP15 MBTPS2 RNF133 ARMC5 MPO COMMD9 TRAF2 ARF1 FBXO22 GDAP2 FBXO6 GNAI3 KCNB1 TRIM64 KLHL42 ZBTB12 UBA6 TRIM17 PEBP4 ELANE CTSA CBL SLX4 KLHL29 FBXL4 UBXN2B FBXO2 CAMK1 UBXN1 PHF20L1 SAMTOR PIK3R4 NDFIP1 SAE1 USP8 JADE2 KLHL23 ZBTB7B TRIM41 KLHL14 WRNIP1 IKBKB UBE2F ZBTB40 TRIM45 KCND2 MAEA ASB13 VPS4B ASB2 KLHL32 PSMC2 PHF5A RNF130 ABRAXAS1 TRIM11 DNAJB9 MAPK8IP1 RBCK1 KRTAP5-9 ZNF280B RAB9A ANKRD27 FBXO46 GAA DCST1 FBXW11 BNIP3L DEF8 SIK1 RNF25 CTBS PRPF19 PSMA1 PSME4 DZIP3 AP3S1 VCP KCNRG PCGF5 NSMCE2 USP45 CASP8 SOCS4 ECPAS TULP4 PRPF8 SNAP23 UIMC1 IDS HERC6 RRAGA USP32 IRF2BP1 ATP13A2 WDR11 TRIM38 C10orf90 CXXC1 LONRF1 KLHL5 PEA15 ZBTB34 USP11 ZBTB39 MSL2 HECTD4 KLHL35 GBA1 CRBN ATP6V0D2 MDM4 UBR1 CALCOCO1 IFITM3 P2RY2 FLOT1 USP17L15 AP1S1 STAMBPL1 RAB5A PML KBTBD2 UBR3 KCNA6 HPSE SESN2 PRKAR1A ENPP1 MMP13 MKRN2 MARCHF7 MINDY4B CCKAR USP54 COMMD2 ITGB4 USP39 RAMP3 RNASE6 UFD1 PHF21B SLC11A2 EIF2AK2 PRF1 FNIP1 RAB40C ATG2B SPSB2 PARP1 FBXW4 TRIM2 MAP1LC3A GPC3 CTRB1 OTUD6A ASAH1 MDM2 NACC1 ANAPC5 PLEKHF1 PRKAA1 UFC1 KLHL17 MYCBP2 LZTR1 FBXW9 USP27X CTSC USP30 DNM2 RFFL MCOLN3 SLC38A9 BTBD6 RPS6KB2 SLC15A1 PHF19 ATG9A USP17L30 PSMB4 ATP6V1C2 RSF1 RNF13 ADAM8 FBXO47 MYL11 MAP2K7 KCND1 GGH LDLR MARK1 PTEN KLHL40 ZFAND3 HIC1 LONRF3 GABARAPL1 UBE2R2 ZMIZ1 NOAZFP CTSL FBXO24 KCNV1 SMURF2 SENP2 TRIM21 KCTD12 ANKRD13B RNF170 NEDD4L VCPIP1 FKBP1B ATP6V1B2 UBE2Q1 KCNC2 WDTC1 FBXL16 FBXO27 FBXO25 ATG13 ZMIZ2 ASB16 STK11IP RING1 KIF2A MTF2 PSMC5 CTNS UBE2D3 CAMK1G FUCA1 GNAI2 TRAF6 CXCR2 FBXO33 ARNT PSMB7 SMURF1 ALG13 PSMB8 CAND1 FAM20C PSMD3 FBXO36 CTSK FBXO11 SGK2 UBE3B DIRAS3 USP17L21 ABTB1 ZNRF3 PSMD12 CHIT1 RNF182 EVA1A RRAGC TNFAIP1 GAPDH KICS2 NAMPT RNF26 KCNA5 ECE1 PON2 SIAH1 CLCN6 SPOP MNAT1 CUL1 BAZ1A PLBD1 DCAF13 SHARPIN BTBD8 P2RX4 FAS TYR OTUD5 FBXW5 HCK RAB14 RRAGD LRRC41 RNF43 PSMB5 RFPL4B RNF19B EPS15 HLA-DQA1 MGRN1 RNF24 ZSWIM2 HLA-DQB1 PSME3 PHF3 MMD TXNDC5 CAMK1D RNF212 CDCA3 SNRK BTBD9 MAPK8 RNF4 MEX3A LAMTOR3 KCND3 THOC5 GUSB KDM7A AMFR PPT1 TSC2 ANAPC4 TRIM6-TRIM34 PDGFRB TSC1 TAX1BP1 BIRC2 LITAF TM9SF1 TRIM25 USP3 ZFYVE1 HERC2 NEU4 RNF114 ATG2A HECW2 PEDS1-UBE2V1 UBE2QL1 HECTD2 TMEM92 TNIP1 UBE2V1 FBXL5 MARCHF8 PSMC1 ST13 TPCN2 KLHL2 CTSF OTUD1 TRIM36 ASB14 TRIM69 PSMG1 GC BAK1 OTUD3 HEXA USP26 ATG4A ZFP91 PDC TRIM42 USP14 LAMTOR5 ARMC8 PGAP6 CHID1 UCHL3 TRIM6 WSB2 NDFIP2 TRIM64C MAP1LC3C USP6 AMBRA1 ZNF185 USP49 FBXO5 KCTD2 ZBTB24 WDSUB1 FOXO3 ZBTB44 CUBN ZBTB35 LAMP3 STX7 PLAA HPS4 RNF181 TRIM13 FBXO45 ITFG2 LAPTM4A CASP1 ASS1 MYNN CCZ1 POLH HIF1A FBXO8 TFE3 CUL9 TRIM39 RNF215 GOPC GNAQ PHF13 BRAP SOCS7 CLTA OTUB2 RAD23B ATG4C VAMP7 PEX3 ANAPC15 RAB11A USP1 CAT BTD ASB15 ZBTB22 TMEM106B DPP4 PSMB11 RNF125 ZBTB10 USP31 COMMD4 USP5 CTSE USP17L29 NUAK2 PHRF1 ATP6V1E1 HYAL3 SOCS5 BTBD2 DAPK1 PSMA6 DEPDC5 ATG7 FASLG PARP11 HECW1 CAPN2 CDC26 CRHBP USP48 ABCA3 UBA52 HUWE1 BNIP1 VEGFA FBXO15 RNF217 AP4E1 NCKAP1 UBE2G2 RNF115 SFTPB RNF40 UBE2U LRP1 STX3 MAPK3 CDC23 TRIM14 TMBIM1 TRIM28 PSMD5 TRIM26 ATF6 CNOT4 AKT3 KCTD8 CHFR ZFYVE19 EIF4EBP1 CUL3 FBH1 USP18 KCNS2 MAPK1 NKX2-3 SYTL3 USP17L10 ZBTB2 UNC13D KBTBD13 RUBCN MEX3D ZBTB41 ASB10 MARCHF11 BRCC3 ATG5 PRICKLE1 HIC2 ASB1 SOCS1 LTF VPS16 TLR7 GNB4 KDM5D NCSTN UBE4A EIF5A NOS1 ARL8B TRIM49C RC3H2 UBXN11 COMMD7 SLC49A4 TRIM49B NAPSA SH3KBP1 SPG11 AP3M1 SMPD4 CTSB ANKIB1 FBXO42 KLHL31 TRAF4 PELI1 KCNB2 USP13 PHF11 SARS2 ZBTB49 UVRAG TLR3 SYVN1 BFAR LRR1 EEF2K ZMYND11 PCGF2 PHF8 CP TRIM16 ZBTB7C SCARB1 LNX1 PSMA3 PLK4 FBXO30 UBE2A LGALS3BP SIK2 PSMD13 COMMD10 IVNS1ABP PSMB1 USP9X PSAPL1 DCUN1D5 FEM1B ELOA ACP5 STK11 VPS36 UBFD1 NEDD4 VMA22 TUSC1 CDC34 NEU1 MFSD8 NAGLU IKBKE SMPDL3A ANAPC16 ZBTB4 ATP6V1B1 RNF8 HERPUD1 BTBD16 ERO1A DCAF6 DNASE2B SPRTN ATXN3L PDIA3 BAX USP17L2 POLI FOXO1 UBE2E2 PLD1 MINDY4 CLU COMMD1 RNF187 TRIM51 SLC36A1 CCL20 USP17L25 KLHL36 HLA-DRB5 IGF2R ATG101 AHNAK CACUL1 BCL10 LAMP1 SCARB2 UBXN7 NFXL1 DCUN1D1 KIAA1586 MCOLN1 EIF3H RNF152 FOS CCIN PHF7 PSMB9 KCNG4 UBE2W PHF12 GJA1 USP17L27 BTBD18 HDAC1 RNF113B RNF150 WDR48 ATP6V1F NEURL1B GRID1 KLHL41 ZBTB8A UFL1 ATG4B DAGLB MANF ZBTB47 TRIM47 KCNA3 PSAP KCNC1 PNCK FBXO41 KMT2D VPS28 CLCN5 PSMF1 ABCA2 TRIM73 PI4K2A PSMA5 PHF1 RNF175 TCAF1 ATP6V0B MUL1 USP51 HERPUD2 ZBTB5 SLC15A3 KCNS1 KCTD15 TMEM192 FBXL19 PF4 MARCHF5 RNF149 RILP CD68 USP17L18 RDH14 DCAF10 KCNE2 BAP1 RNF146 TRIM7 USP12 PEX12 KBTBD7 TRIM10 RFWD3 KCNA4 RNF112 CUL2 CX3CL1 TNFRSF25 BAZ1B ZBTB9 CDC27 TMUB1 ZNF592 CAND2 ERCC8 CTSV BMI1 PHF2 WIPI1 KCTD20 AKT2 ABCC10 ZNF547 JADE3 ULK2 ZFTRAF1 RNFT2 ZBED1 GABARAPL2 CASP4 UBE2D1 TRIM3 PRKN PRICKLE2 NPC2 ATG4D KBTBD6 GIMAP5 UBE2C NAF1 USP17L12 EIF2S1 GALNS ROCK1 DCAF12 FLCN TTC3 MYO7A DTX4 NBR1 RRAGB BECN1 FBXL20 STUB1 NEURL4 FBXL7 TMEM127 RNF111 RNF144B DCLK1 RNF224 OTULINL RAMP2 KMT2B ZFPL1 RNF121 RB1CC1 COMMD3 USP17L5 VPS18 FBXO10 KCTD5 SLC15A4 HECTD3 HEXB MPND ANAPC2 HSP90AB1 USP17L19 SORT1 SIDT2 UCHL5 TRAF3 SLC2A8 HAUS7 UEVLD UBE2K VAMP3 MCOLN2 RNF220 FBXL6 DTX1 TRIM62 CTSH PTK6 KCNC3 UBR5 NFX1 MKRN3 SIRT2 KMT2C INTS12 KCTD10 ULK1 KLHL21 UBE2V2 SLC12A4 UBE2J2 PINK1 ASB12 RB1 DCAF15 STAM2 ATIC DPF3 CCL18 OTUD6B MARCHF2 CUL4A BACH1 ZNF451 PSMD2 ANAPC7 OTUD7A GGA1 HDAC6 RNF166 GNS RHBDD1 TRIM22 PRICKLE3 SERPINA1 PRKAA2 CBLC HLA-DPB1 ARSG ZBTB45 DDI2 CUEDC2 CAMK2G TRIM29 UBE2L6 RNF7 TAB3 KDM5B G2E3 OTUD4 LAMTOR2 HGS FGB STAM AP3B2 RAB24 NAGA OSTM1 ATP6V0D1 PSMD6 FBXO31 DNAJB1 NSD2 GGA2 FBXO39 RNF38 FBXL14 UBE2Q2 FBXO28 ELOB TOM1L1 HYAL1 VAMP4 TPP1 KCNG1 RCBTB2 TIAL1 PSMG2 LONRF2 PJA2 GMCL1 RANBP2 RNF10 RAC1 USP2 TMUB2 PSEN2 TMEM74 BTBD10 CHD5 DNAJC5 MINDY1 OTUB1 HLTF DDB1 PDZRN3 USP43 CHMP4B DRAM2 ITCH UBAC2 DCAF7 DCAF17 HSPB8 NEMF USP33 RNF19A TNFAIP3 VPS11 SLC2A13 WDFY3 PIAS1 CD164 KDM1B GPR143 ENPEP ATP6V1A HERC5 RTEL1 KBTBD12 RAB9B IBTK SH3RF3 KCMF1 DCAF1 BTRC EGFR UBTD2 RNF148 PRDX6 ZUP1 RUBCNL NLRC5 RMND5B UBR7 MUC6 SLC26A11 RAF1 PCGF1 OTUD7B BCL6B COMMD8 CXCR4 CBLL1 KLHL7 MYO18A MARCHF9 AP4S1 UBOX5 PSMB3 UBE2T DCUN1D2 WDR59 PSME1 ASB5 USP53 RPS27A MFSD1 USP17L20 MAP3K1 CAPNS1 TRIM37 ZNF598 GNA11 HERC1 KCNG2 KCNA7 ABCB9 MKRN1 KCTD18 FBXW2 TRIM24 ARSB CD1D PIK3C3 PPT2 ANAPC11 UBXN2A BCL2L1 ZBTB17 PRSS16 ATG12 USP37 UBAP2 ZBTB38 RNF17 GALC RNF14 UNC93B1 SGSH CLTC SYT7 RBX1 MID2 KCNA2 ZBTB20 RAPSN TRAF5 USPL1 RAD18 ARK2C PHF6 TRIM63 HACE1 BIRC7 CALCOCO2 SH3GL2 SH3RF1 FANCL FBXL2 PIP4P2 TRIM58 TRIM54 NLRC4 TRIM67 TFEB FBXW12 PDZRN4 GNPTAB ISL1 USP34 BORCS5 AP1M1 ATRX VPS8 MEFV MARCHF1 LMBRD1 RNF157 KIF5B ARIH1 PSMD8 HRC PHF23 STAMBP LRSAM1 KCNC4 SCPEP1 RAB27A RPTOR PLA2G4F UBA5 AP3S2 ATG10 CISH CALCRL KBTBD11 HLA-DOA TRIM46 BLTP3A CLTB NPC1 UBLCP1 ASB6 ZBTB21 USP17L22 UBE2G1 BRSK1 LTN1 PIP4P1 USP17L17 SLC11A1 USP9Y HLA-DMA GGA3 ANKFY1 FBXL8 AP5Z1 FBXW10 RNF185 TRIM4 ATP5F1B LMO7 DLC1 KLHL18 FNBP1 HLA-DMB ZBTB26 SNX16 ATG3 FBXW7 JOSD1 KLHL13 SKP1 UBE2NL PSMA8 CUL7 ATP6V1H PCGF6 KCTD9 VMA21 RNF144A CRY1 CYB561A3 TRIM55 RUFY1 USP4 EEA1 ABTB3 SPOPL MYH1 ANAPC10 PIAS4 TMEM63A AZU1 IKBKG KDM2A KLHL33 RNF212B MLC1 RNF34 ILRUN SLC37A3 PSMB6 FEM1C RAD23A SOCS3 RHOBTB3 UBE3D USP20 RNF145 ATP6AP1 HR PSMC4 SRC COMMD5 RELA CCL2 DNAJC6 ACP3 AP4B1 BARD1 DDIT3 ZBTB48 UBR2 RAG1 PJA1 PSMA2 TSPAN1 FADD AQP2 SAR1A CAMK2D UBE3C DTX3L CCNB1IP1 PSMB10 COP1 CAPN10 GOT1 RNFT1 ABTB2 RNF123 PCSK9 VMP1 BCL6 SULT1C2 CUL4B FBXO38 NSD1 DDB2 ATXN3 ATG14 RNF168 TRIM33 PRKAB1 OTULIN ZFAND6 RNF135 USP50 RMND5A UBE2Z KCTD6 PSMA4 MED8 UCK2 CTSD KCTD21 OBI1 PSMG4 UBAC1 SIAE TRIM15 GABARAP DCLK2 PRKCD RNF126 ASB11 DDI1 NRG1 WDR41 MAP1LC3B UCHL1 SHPRH TRAF3IP2 WIPI2 BLOC1S1 RNF11 TRIM52 ASB18 PATZ1 RAB7A LAPTM5 CTSW CBLB NFKB1 POLK PHF10 NAPG RNF223 EIF3F DTL GPR75-ASB3 TRIM64B TRIP10 DCUN1D3 AP3D1 STK36 FZR1 MARCHF4 KLHL28 PIAS2 KLHL15 USP10 LPXN HARBI1 ACP2 SLC30A2 PRICKLE4 CDC20 STK33 USP21 ZNRF4 DCAF8 RNF6 CANX UBAP1 ANPEP PTGDS GTF2H2C SF3B3 KCTD16 FEM1A USP29 NPRL2 IDUA RNF31 ELOC FBXO43 SPPL2A WWP2 FAF1 RNF216 HLA-DRB1 USP40 RNF138 FBXO34 CDKN2A FBXL17 TRIM31 USP35 TRIML1 PPIL2 FBXO44 LGR6 HLA-DRA DPF2 NAE1 ATP6V1G1 UHRF2 RAB40B TPR TRIM43 HGSNAT RNF169 USP17L23 ABCA5 AP1S2 PLD3 MANBA SLC48A1 ZBTB46 ZBTB33 P4HB TRIM49 CCR2 PSMD7 MINDY2 RNF44 CTSG USP17L13 BTBD3 TRIM60 RNF39 CYLD TRIM9 IFI30 SMCR8 RC3H1 IL24 REV1 KLHL25 LAPTM4B EGF ZBTB18 TNIP3 STARD3NL FBXL13 TMEM129 BAG6 RNF213 USP17L11 MYSM1 RFPL4A RNF180 AP1M2 ZFYVE26 MIB1 UBL4A MIOS RLIM KEAP1 CD46 SPSB1 MARK2 ITGA3 USP44 KLHL38 BORCS7 FGFR3 PSMA7 TRIM77 WDR45 PHF14 CCNF NSF USP47 TPCN1 USP42 KLHL26 GRID2 KLHL27 NPLOC4 PSMD14 PHLDB2 AP1G2 LAMTOR4 FUCA2 FBXL18 LMTK3 NAPA TBK1 KLHL1 TRIM68 KCTD7 HPS1 TCIRG1 BTBD7 RNF2 ULK3 HERC3 ALDOB WWP1 PHF21A TRIM27 RNF103 CAMK2A CPSF1 TRAIP BAHD1 TRIM59 SKP2 UBE2H CAMKK2 CGRRF1 SPSB4 HSPA5 ZBTB11 LNPEP ZBTB25 ZRANB1 GNB2 TRAF7 DPP7 SGK3 ERN1 NRG2 SPACA3 ARSD PAX2 IRF2BPL GM2A RCBTB1 IRGM KLHL6 GNB1 KCNG3 FBXO17 NAAA MIB2 CLTCL1 APOL1 ARSA CHD4 KLHL11 TRIM72 MLLT10 DOC2A ATP6V0A2 PEX14 PSMB2 ATP11A UBE2M USP24 RNF208 DAPK2 IFNG TRIM56 USP38 CST3 ABRAXAS2 PAAF1 VPS33B TRIM23 AP4M1 ZBTB6 AKTIP PSMD4 RCHY1 TAB2 RNF141 AP3B1 ZFAND5 ANAPC1 PSME2 RHOBTB2 MON1B SPNS1 UBQLN1 RMC1 ASB8 KBTBD8 RNF186 KAT6A SOCS6 NCCRP1 RNASET2 PCGF3 EDEM1 POMP CD1E UBE2N TMEM9 KCNF1 COPS6 ATG16L1 NHLRC1 TRIML2 TSG101 FBXL12 BNIP3 BIN1 ADRM1 UNK LIPA DNASE2 CLCN7 SERINC2 BRPF1 KCTD11 SLC66A1 USP19 SLC17A5 OPTN FAF2 ARRB1 DNASE1 FTH1 UBTD1 DCUN1D4 PPP1R11 PLB1 COPS5 MARCHF6 KCTD4 KLHL4 ENC1 UBA3 DTX2 UBE2D4 FAN1 KIF15 EEF2 PSMD10 ZBTB42 LHCGR GRN KCNA1 ATP6V0C USP46 KCNS3 KLHL24 AP1S3 ATG9B XIAP ITGB1 STX8 STS MLLT6 KPTN ZNRF1 DCAF16 TRIM50 ITGA6 PELI2 CDKN1B PELI3 CPVL MAN2B1 RAB2A STXBP2 MARK4 CUL5 CLN3 KLHL8 RNF128 RHOBTB1 YOD1 MEAK7 GPR155 ZBTB32 GPLD1 BID DNAJC13 PELP1 GLMP ADA2 BRCA1 MTOR ANAPC13 KBTBD3 SLC44A2 SLC35F6 ANK3 UBR4 USP7 UBE3A SUPT20H FYCO1 RGS19 JOSD2 EPDR1 PLK3 AP1B1 PRKCQ NPPA ASB9 PLOD1 DTX3 PEX2 ZBTB16 NEURL2 RAB1A RAB40AL NACC2 GLA KCNE1 THBS1 WDR45B CD1B SCEL CHMP2B OIT3 BORCS6 USP36 KCTD14 RBBP6 RNF139 MFSD12 LAMTOR1 FBXO48 M6PR COMMD6 HLA-DPA1 BAG1 PLA2G15 ATF4 COL6A1 GNPTG ASB7 RPS6KB1 RNF167 TRIM71 DCAF4 ATP6V1C1 UBE2L3 ZBTB3 CDC16 NEURL1 VAMP8 PLA2G4E RNASE2 WDR24 RAB40A
Column: media-2.xlsx-Genes-Gene_Name
Caption: guides targeting ~2,000 genes involved in the ubiquitin, autophagy, and lysosomal (UBAL) degradation pathways (**Table S2**)  Table S2: Ubiquitome, autophagy, and lysosome (UBAL) degradation sgRNA sublibrarySheet 1: LegendSheet 2: List of 1,871 genes in the library (~10 guides per gene)Sheet 3: Sequences for 20,710 elements (including 2,000 negative control sgRNAs)

Genes (1832): KLHL31 GALNS RNF217 TRIM34 OBI1 FNIP2 PCGF6 SULT1C2 MAPK3 FZR1 ZBTB5 KCNA4 SIRT1 NOSIP RSPRY1 DOC2A DCUN1D2 TRIM60 KCNA1 DEPDC5 UBAP2 CAMK2A ATG3 UBE2U RNF43 DRAM2 ATG12 LRSAM1 COMMD10 RPS6KB1 USP4 MKRN2 LNPEP MFSD1 IRF2BP1 ZBTB26 PRDX6 PLBD2 RILP PHF8 KDM2A LMTK3 BRCA1 ZBTB41 AIRE ASB18 DCAF10 VMA22 ATF4 USP17L30 MARK2 KCND1 PSMA4 RBCK1 TOPORS FBXL8 FBXO47 IFI30 KCNE2 USP17L19 CASP8 CUL9 ZFAND3 PSMC3IP KCTD2 NAPA CD164 DNASE2B USP17L18 ZBTB20 CUL2 UBE2D1 PSMB10 GRID2 UBE3A TP63 ANAPC4 UBXN11 SOCS5 USP28 RAC1 PSMC3 VPS35 AP3S1 UBTD2 MYNN RNF19A KDM7A REV1 NACC2 BAHD1 UBE2A PEX10 HYAL3 FBXL15 KLHL20 FAM20C TP53 USP1 FOXO1 MYO7A KMT2D UBLCP1 PDZRN4 PAX2 TLR9 LDLR RHOBTB3 UBXN7 MYSM1 NSMCE3 AP1B1 BRCC3 DNM2 CHD4 KCNS3 HSP90AB1 ABTB1 RAB40AL KMT2C MYCBP2 FANCL PLA2G4F ASB9 UBE2J1 ABCC10 ITFG2 PGAP6 FGB TRIM67 FKBP1B FBXO25 BLTP3A CRY1 LRRC41 ABTB2 PSMD11 PSMB1 ASB5 CACUL1 ZNF185 WRNIP1 ITPR1 DCLK1 ATP6V0D1 NAF1 TOM1 WDSUB1 CXCR4 ZBTB44 MAP1LC3C RHOBTB1 TRIML2 AMBRA1 GNB1 RNF183 CD1D GABARAP PEBP4 RNF17 RNF157 UBE2Z UBA2 FYCO1 PHF11 SPSB4 FBXO7 GPR137B JADE2 FBXO16 TRIM32 ATP6V1C2 UNK FBXL7 USP18 RNF146 VPS18 TNFAIP1 WSB1 TRIM33 STAMBP PSMD13 ALDOB KCTD7 TFE3 IRGM UIMC1 HIC2 PTK6 RNF168 USP48 GRID1 FBXO31 PEX12 CGRRF1 ASB12 FBXO33 WIPI2 FBXL6 EIF2AK3 FNIP1 HLA-DRA KBTBD12 LONRF3 TM9SF1 CALCRL RNF11 MKRN1 RAF1 PCSK9 USP14 LZTR1 IRF2BPL ATP13A2 FBXO39 PSMB6 LAMP3 APOL1 CAPN2 UBE3D AP3D1 RNF5 RRAGD RNF41 MINDY4B USP51 TNFRSF25 PCGF3 OIT3 CTSB RAB24 ERCC8 SH3RF3 KLHL32 CST3 SMPD1 RPS27A BLOC1S1 GLA EIF2S1 BIRC6 FBXO40 KLHL30 M6PR NFE2L2 BORCS5 MARCHF5 COP1 SNAPIN ZBTB18 MEX3B ASB14 NEURL2 COMMD2 COMMD7 ASB11 FBXO11 KLHL22 TRIM39 GGH TRIM14 COA7 MUC6 PSMD12 AP5Z1 TPCN2 PSMA6 USP35 USP17L13 NUP62 HGS SHKBP1 BRPF1 TAB3 KLHL8 USP10 CUEDC2 PIP4P2 ZNF547 KCTD14 ERN1 CDKN2A ZBTB3 THOC5 OTULIN USP50 GC RPTOR GM2A UBTD1 USP32 UBE2O FBXO3 TRIM56 KCTD5 NPLOC4 KLHL6 TRIM10 AP4M1 DCAF13 CYLD DNAJC5 DAPK2 ATP5F1B ABTB3 USP40 ITGB4 PHLDB2 RDH14 ZBTB16 RNF121 ZBTB43 AKT3 KCNA3 OTUD4 AGA COPS5 NAPSA RANBP2 GBA1 CXCR2 ZFAND5 FBXO5 VASN SH3RF1 JADE1 ZBTB38 MAP3K1 GAA KLHL3 USP30 FBXO32 SESN2 TFEB TRAF5 FBXO4 BIN1 RGS19 OTUD7A LPL PRPF8 UCHL3 TRIM3 TSC2 TRIM23 KCTD20 UBE2G1 CHID1 BTBD7 FBXO43 AP1S3 HLTF PSME2 AP3B2 PRPF19 ABRAXAS2 RNF144B ZBTB22 DTL VPS28 RNF103 LMO7 FASLG PPP1R15A ZNRF3 AP4S1 ANAPC2 FBXW4 UBE2J2 PIAS3 USP31 SPSB1 UBA6 HECTD1 TRIM28 FBXO6 TRIM49B SAE1 RNF213 FBXL4 MARCHF2 PSMB11 UBXN2A CHMP4B SLC35F6 HEXA HLA-DPA1 MIB1 RNF133 RAB9B ZBTB7C LPXN ENPP1 RRAGC UBE2S HLA-DQB2 RFPL2 PSME3 ARSA PML MEX3D BTBD17 CAPN10 PLA2G15 ADA2 RNF20 ASB10 UNKL BNIP3L TRIM65 USP53 FBXO36 OTUD5 KLHL24 PARP11 MEX3C HLA-DMA CNOT4 UVRAG TRIM54 RNF150 KCND3 NHLRC1 BCL2 CCNB1IP1 ZBTB45 PCGF5 HEXB VPS8 FBXW11 HLA-DMB DPF1 ARF1 PDZRN3 BTBD10 CREG1 VAMP8 PSMB7 FBXO44 PRSS16 ATG4B PHF10 ECPAS CAMKK2 FBXO2 PELI1 ATG16L1 TBK1 GGA3 SHPRH ALG13 PAN2 AP3S2 KBTBD13 SAR1A TSPAN1 ANKRD13A PSMB2 SUPT20H PIK3C3 ANAPC11 ATP6V1C1 DCUN1D5 ANKUB1 ABCA5 UHRF2 CASP1 TRAIP MARCHF7 USP26 FBXL18 FBXW12 SLC29A3 CBL GNAI3 BAP1 USP17L21 CAPN1 MAP1LC3A ITGB1 CTSL RFFL GOPC CX3CL1 KLHL27 KLHL33 MGRN1 RNF170 HUWE1 LHCGR FBXW5 DCAF7 SH3GL2 KLHL38 ZBTB7A LAMTOR2 SMCR8 CDC23 BCL6 GNPTG PHF14 DCST1 SGK3 STX7 DTX2 GNB2 TCIRG1 PRKCQ RNF145 PNPLA7 LITAF ATP6V1D SPOPL FBXW8 EEA1 UBE4A CD1B PPIL2 PELI3 VPS11 RFPL3 SRGN KCTD13 PHF5A SIK2 WDR45 ZBTB25 RNF175 MLC1 RNF25 RNFT2 CHIT1 MDM4 PON2 FAF2 RMC1 ATG101 KLHL28 KCTD19 USP16 ZBTB9 KCTD12 AQP2 CP DCAF1 PRKN CTNS PEDS1 TRIM71 ATP6V0A1 PRKAB1 ANKRD13B NSMCE1 MCOLN2 SLC17A5 PLOD1 ECT2L UBE2E2 UBE2F DNASE2 SENP2 ADRM1 VCP USP17L15 SYT7 BTBD3 HLA-DQA2 TNIP3 RNF169 PSMD1 USP17L27 ATIC RNF207 CALCOCO2 CTSA TRAF3IP2 COMMD8 USP46 HLA-DQB1 RNASE6 KLHL40 TRIM59 NAE1 SLC26A11 KBTBD8 GDAP2 GNS POLH USP17L5 WSB2 ATP6V0A4 USP17L22 KAT6A KCNF1 ZMIZ2 ENC1 MAPK9 NAMPT CCKAR ROCK1 TCAF2 RNF144A TRIM5 FBXW2 RBBP6 ACP2 PSMB9 SPNS1 HRC PRKCD TSG101 PRKAA2 ULK3 AP1G2 RNF24 ATP6AP1 LAMP2 TRIM35 ATG13 PRKAR1A UBE2Q2 DCLK2 SCARB2 C10orf90 OTUD6A HECTD3 KLHL18 TMEM63A KBTBD3 PHF7 BRSK2 LIPA RNFT1 USP17L24 LTN1 KLHL36 UBE2E1 KCNC3 AP3M1 CPSF1 TRIM64B UBE2L6 NEURL1 KLHL13 UCK2 ARL8A CUL3 KCTD9 ANXA11 DDB2 PHF20L1 NEU1 BIRC3 SLC48A1 FBXL22 MLST8 TRIM52 TLR3 ZBTB24 CHMP2B VPS4B SPG11 SH3GLB1 ATG10 COMMD4 ATG9B FBXL19 STX3 MIB2 RELA ATP6V0C ASB7 MTF2 RHOBTB2 RFWD3 RNF212B HACE1 UBR3 RB1CC1 TRIM62 PRICKLE3 BAK1 CCR2 RNF223 CDC34 JOSD2 ILRUN FOS RAB5C RAB9A GABARAPL2 SIAH1 ZMYND11 ZUP1 SYTL3 USP37 STUB1 TRIM6-TRIM34 BTBD16 RNF167 PHF3 ARSD PSME1 NAAA IVNS1ABP WDR45B SYVN1 DRAM1 EDEM1 FUCA1 PDIA3 PPP1R11 ZBTB42 MMD WDR11 TRIM74 ZFTRAF1 HLA-DQA1 MARK1 BECN1 ATP6V1F GAN CAMK2B BTD PDGFRB OTUD3 ATG9A KLHL4 ZNRF2 TRIM21 ANKIB1 RC3H2 FBXL14 BTBD8 ASB13 AP1S2 CDKN1A ZBTB33 PSMA2 SLC2A8 AKT2 TAB2 NUAK2 KCNC1 UBOX5 GPLD1 SIAH2 RNF151 DAGLB KCNA5 PEX3 KLHL12 USP43 OSTM1 VPS33B ATRX STK33 FADD UBXN2B MAP2K7 RAG1 ASB6 CTSF KIF5B FBXO48 MNAT1 RMND5B CDC26 CXXC1 BCL2L1 EEF2K BTBD1 ITGA3 SNAP23 TRIM72 SPSB2 KCNA10 TMEM97 RNF112 KCND2 EPDR1 TRIM29 PHF2 KMT2B CTSV SLC31A1 COMMD1 HYAL2 NRG2 USP36 LRP1 PEX2 CRHBP ZFAND4 HYAL1 CASP3 LAMP1 ITM2C ZBTB35 TPP1 SZT2 RNF26 CALCOCO1 RNF39 PHF1 ZBTB7B INTS12 RC3H1 TRIM36 SPSB3 ARSG WDR41 PSMC6 FBXO21 PEDS1-UBE2V1 TRIM50 ANK3 DNAJB9 ZBTB10 ADA IL24 UBAP1 MCOLN1 RNF152 GTF2H2C COMMD5 USP17L26 LNX2 TMUB2 TMEM106B FEM1A BFAR MEX3A UBE2H DTX3 HR SOCS1 WDTC1 SMURF1 ATP6V1B1 DTX4 RNF40 RNF32 AHNAK RNF128 ZBTB11 NFX1 ELOC KLHL10 RAD23A HERC2 TRIP12 RNF224 UBA52 SF3B3 PPT2 UFL1 CBX4 DDIT3 CFLAR TRIM63 RNF2 DAPK1 UBE2Q1 CUL7 ENPEP CTBS PSMD2 UBE2L3 PCGF1 BNIP1 DCAF6 TRIM43 RNF215 ADAM8 CLTC LAPTM5 RING1 KCNB2 CPVL UFD1 NEDD4 BMI1 LGMN RNF13 PSMD4 UBE4B ZBTB2 EIF2AK2 CBLC TRAF7 SMPDL3A KLHL25 CCZ1 SH3RF2 KLHL35 EIF3H UBA3 ARIH2 USP47 CUL4A PSMD5 ACP3 TRIM49 KRTAP5-9 HERC3 ARL8B MEFV ELOB UBE2B ZBTB49 AP3B1 PARP1 MCOLN3 FBXO28 PLK3 KCNE1 ANAPC5 HAUS7 HLA-DOB TRIM27 NEMF GNA11 KEAP1 IBTK FBXL3 DDB1 MINDY4 MTMR14 RNF181 KIF15 PSMD3 NBR1 UBQLN2 STK11IP ZBTB40 UBAC1 ZC3HC1 ERBB2 KLHL26 TIAL1 ATP11C RNF4 PSMG4 ABCA3 USP21 FAN1 MLLT10 TRIM48 RNF187 ZFYVE1 DCAF4 OPTN BRPF3 UBL5 ZBTB46 CANX CAT SIRT2 CTSG BACH1 SGSH STAMBPL1 DCAF16 USP15 CAMK1G KCNS2 RNF135 MYL11 ULK1 ZBED1 MARCHF9 PLEKHF1 UBAC2 SYTL4 TRIM77 TRIML1 ATP6V1A PRICKLE2 FLOT2 PSMD9 KBTBD6 ATG5 PJA2 PI4K2A WDR48 ANAPC7 PRTN3 CISH IDUA NLRC4 RNF126 SIK1 TCAF1 LAMTOR5 PLA2G4E TMBIM1 NCSTN CTSD KCTD11 ATG2A KDM5B GMCL1 UBE2G2 FBXO17 GTF2H2 RAD18 USP45 ATXN3 MMP13 DDI2 RNF44 UBA1 BAG6 UBR4 RHBDD1 SCAF11 NDFIP2 RCHY1 HECW2 ULK2 KLHL2 NFKB1 WIPI1 SORT1 UBE2M TMEM9 STX17 MAN2B2 RMND5A EIF4G1 EGF UBA7 NSD2 TMUB1 CTSW UBR1 TUSC1 VPS39 CD1E FBH1 FBXO34 NEU4 DCAF15 MARK4 DPP4 MAP1LC3B FBXO24 ELOA ASB4 TRIM26 CTSE GPC3 PHF6 PSMA8 USP2 SGK2 HSPA8 DCAF17 RUFY1 FEM1B SH3KBP1 P4HB TP53INP2 RAB33B GLB1 UBE2T SLC15A1 MUL1 TRIM7 MON1B FBXL12 RNF10 BAX NUAK1 ADRB2 ZBTB48 UBQLN1 RBX1 LGR6 PLD1 PSMB8 UBE2E3 SNRK AKTIP RUBCNL MINDY3 HECTD4 KCNB1 RAB27A RNF149 CUL4B HECW1 MARCHF8 VPS41 PSMA3 FOXO3 FBXW7 DIRAS3 ZNF598 ATG14 PSMB5 USP11 HPS1 LONRF2 IL4I1 SPHK1 PIAS2 SLC15A3 SRC NACC1 HIF1A KPTN PIKFYVE TPR DTX3L NEDD4L SARS2 MEAK7 KCNC2 RNF114 HCK ATXN3L USPL1 FBXO8 RACK1 RNF111 THBS1 P2RY2 RAB14 HGSNAT NCCRP1 ASB16 TRIM73 SLC44A2 PIK3R4 IGF2R BTBD9 DPF2 PELI2 CD68 AP4B1 MYH1 KLHL17 SQSTM1 SFTPB CUBN MARK3 KLHL34 RAB5A FBXO27 CTSO PSMD7 DNASE1 RB1 RAD23B RNF130 OTUB2 SOCS3 FBXW10 RRAGA LAPTM4A CHFR CAMK2G RUBCN TRIM13 KIAA1586 CBLB ASB17 SIAE ZBTB37 GOT1 STXBP2 USP17L12 BTBD2 GGA2 ATP6V0A2 SMURF2 PLBD1 PSMG3 NAPG LRP2 MARCHF3 FSD1L RAB40B RNF214 MPND HPSE TNFSF10 PSMG1 PHF19 USP6 UBE2R2 TLR7 RNF212 HLA-DRB1 ARMC5 UBR5 CUL1 RAMP2 SLC30A2 PSMA7 RNF208 SLC11A1 RCBTB1 RNF180 CTSZ DTX1 COPS6 GNAI2 RFPL4A USP9X DZIP3 ATG4C RNF139 CDC20 VPS16 UBE2QL1 TPCN1 KCNS1 SLC15A4 SOCS4 TMEM129 KIF2A EEF2 PHF21A GJA1 SUMF1 TRIM38 ZMIZ1 NSD1 UBL4A FKBP1A SCPEP1 RNF38 PEX14 CAMK1 MANF E4F1 KCNA2 ATP6V1G1 ARRB1 FGFR3 DCUN1D3 UBR2 HERC6 MSL2 RAPSN NPC2 SLX4 COL6A1 UBE2K BCL10 BTRC ELANE DNAJC13 PJA1 PIP4P1 RNF125 SPHK2 DPF3 CRBN LTF CD74 MAPK8IP1 SLC38A9 AP1M2 OTUD1 FBXW9 AUP1 MARCHF4 TRIM11 CHD5 PIAS4 TRIP10 CST7 PINK1 CUL5 EIF4EBP1 TRIM41 IDS ATP11A RTEL1 MAPK8 FBXL13 BIRC2 PRCP DDI1 VAMP7 USP38 ASB15 HLA-DRB5 KCNA7 USP44 RNF113B GPR143 ERO1A VHL USP42 MFSD8 ATG4D PSAP HLA-DOA BID RCBTB2 USP17L25 LNX1 TRIM61 RNF113A KLHL41 UNC13D DCAF11 USP17L17 PSEN1 ZBTB47 USP9Y FNBP1 BAZ1A SLC12A4 ZFYVE19 PSMD14 TRIM16 AMFR FBXL16 CCL2 TYR NLRC5 CLN5 RNF216 RAB2A RFPL1 PHRF1 UCHL1 ATP6V1B2 TRIM47 ISL1 RNF8 TSPAN8 UBA5 TRAF4 STAM2 KDM5D TRIM55 ZNF451 FEM1C PATZ1 TRIM51 KICS2 USP3 DNAJC6 UBE2W KBTBD7 STARD3 TULP4 STARD3NL SNX16 ASB1 WWP1 NEURL1B GAPDH FBXO9 NOAZFP KCNG4 PTGDS PRKAA1 TRIM69 GALC RNF148 KLHL29 USP17L29 ATP6V0D2 MTMR8 RNF186 CTSS FBXO30 TRIM9 RNF166 PSMB4 SERINC2 NSFL1C GIMAP5 YOD1 SAMTOR ZNF592 HARBI1 GPR155 STAM IFNG FAU USP17L28 TTC3 UNC93B1 BCL6B G2E3 TRIM2 BARD1 PLAA RNF220 TRIM31 CLCN7 KCTD6 KCNG2 VAMP4 TRIM64 SKP2 ZBTB21 UBE2C UCHL5 TRIM6 MYO18A PSMD6 ARMC8 KDM5C STS NSF CDC27 POLK TNIP1 TRIM64C LMBRD1 HERC1 KCNV2 DCAF12 KCTD3 CASP4 PSEN2 UBE2D4 EPS15 RAB1A BNIP3 ITGA6 ZBTB4 ATP6V1H LAMTOR4 BACH2 CTRB1 ANPEP FBXL17 IFITM3 MYC ZBTB12 MARCHF1 PF4 USP7 RNASE1 CPQ ATG7 KCTD4 CBLL1 CDC16 TRIM46 ABCB9 AKT1 COMMD9 USP33 POLI TRIM58 LRBA RNF122 ST13 NCKAP1 FBXO41 RHEB KCNC4 BTBD18 ANAPC13 ECE1 BRAP USP13 RNF138 UBE2I BORCS7 FBXO22 VEGFA ATG16L2 TNIP2 GUSB UBE2D2 GNAI1 WDFY3 AP1G1 GGA1 ANAPC15 CTSC TRIM4 AP1M1 ATP6V1E1 CLCN6 ARIH1 OTUD6B ASB2 VCPIP1 ZSWIM2 KCTD17 MYLIP PSMC4 UBE2N HPS4 VPS33A ZRANB1 UBE2V1 TRAF6 KCNRG KCTD15 FLOT1 OCA2 STK11 RABGEF1 RNF123 SOCS6 PLD3 KCNA6 PSMA5 P2RX4 NRG3 RPS6KB2 COMMD3 ASS1 SKP1 CAND2 WWP2 MKRN3 MINDY1 CLCN5 TRIM42 ZBTB1 TMEM74 CLTB UEVLD PIAS1 AP4E1 PLB1 PSMD8 PELP1 PSMC5 AP1S1 UBR7 ATG2B ZFYVE26 BORCS6 GNAQ KLHL15 NEURL4 SPOP MID2 SLC11A2 TRIM37 PDC NAGLU SMPD4 TNFAIP3 SFTPD CBLL2 RNF141 ZFP91 USP29 SPACA3 CLTA ZBTB17 USP17L20 DEF8 ENTPD4 FUCA2 SPPL2A LAMTOR1 ANKFY1 TMEM92 GNB4 SLC36A1 SCEL KLHL7 HERPUD2 BAZ2B USP19 TRIM8 PSMF1 HSPB8 TRIM68 PHF12 COMMD6 TRIM45 TOM1L1 FBXO45 KCNG1 ARSB TRIM17 RNASET2 PLK4 TMEM175 CAMK1D ACP5 CTSH ASB8 BIRC5 JOSD1 BIRC7 TRIM40 PSAPL1 MARCHF11 EVA1A RAMP3 RNF185 NPPA MINDY2 WDR59 LGALS3BP CDCA3 USP25 KDM2B TXNDC5 KLHL21 GZF1 PHF23 UBE3C SOCS2 TRIM15 PSME4 RNF6 CAND1 UBFD1 CAMK2D NDFIP1 PPT1 TRPC4AP ATP6V0B EIF5A SLC2A13 KBTBD2 XIAP SIDT2 CLTCL1 FAF1 OTULINL TAX1BP1 UBXN1 KCTD10 CDKN1B MARCHF6 HDAC1 DCUN1D1 NSD3 PRICKLE1 ABCA2 ITCH UBE2D3 USP17L11 DCAF8 ABRAXAS1 KLHL5 PTEN RNF34 PCYOX1 RNF14 USP8 RLIM RNF182 USP22 PHF13 USP12 DCAF5 MIOS ATG4A KLHL1 CAPNS1 MARCHF10 ATF6 ZBTB6 RNF31 MID1 CD46 ZFAND6 KCTD1 FLCN VAMP3 STX8 NAGA RNF7 NAGPA BAG3 SLC66A1 MAN2B1 PHF21B POMP ANKRD27 NKX2-3 ARK2C RNF222 BABAM2 FBXO42 MANBA ANAPC16 RFPL4B UBE3B DNAJB1 KDM1B ZBTB39 TRIM24 USP24 CLU USP20 SERPINA1 ZFPL1 GNPTAB NOS1 TRIM25 ZBTB32 TMEM192 HIC1 TRIM49C USP39 TRAF2 ZBTB8A DPP7 SLC49A4 PSMG2 VPS36 RNF19B BTBD6 NPRL2 NRG1 KLHL11 ZNRF1 KLHL42 NFXL1 KCTD18 USP54 ZBTB34 PHF20 RRAGB SLC37A3 VMP1 USP17L2 CCIN KBTBD11 KCNG3 MBTPS2 MTOR USP49 OTUB1 RAB11A HSPA5 IKBKB BRSK1 PAAF1 HECTD2 FBXL5 HDAC6 VMA21 KCMF1 TSC1 MFSD12 EIF3F MAEA RAB40A USP5 FBXO15 KCNV1 KLHL9 PNCK STK36 RAB40C RNASE2 PSMC1 PEA15 PSMC2 AREL1 ZNRF4 NSMCE2 LONRF1 KCTD21 FBXO38 LAMTOR3 GABARAPL1 CYB561A3 LRR1 UBE2V2 NPRL3 CCNF UFC1 PSMD10 KCTD16 HERC5 WDR24 FBXL20 RAB7A FBXO46 CD63 GRN SPRTN FBXL2 GLMP AP3M2 TRIM22 SHARPIN GPR137 ASAH1 DLC1 FTH1 CCL20 TRAF3 SCARB1 CTSK FBXO10 MED8 KCTD8 KLHL14 MDM2 TMEM127 USP17L10 RSF1 HLA-DPB1 BAZ1B PRF1 ANAPC1 BAG1 ARNT SGK1 TP73 MAPK1 HERC4 DCUN1D4 FAS MPO SEM1 ANAPC10 JADE3 AZU1 HERPUD1 LAPTM4B USP34 NPC1 EGFR
Column: media-2.xlsx-Genes-ENSG_ID

Genes (193): XRCC6 DHPS TTI1 INTS3 SETDB1 UFC1 GTF2IRD2 NSMCE4A MACO1 CENPH RACK1 YEATS4 RUVBL2 GNE UFL1 SNUPN EIF2S2 MRGBP DPY30 DHX8 CDK7 PPP1R10 RNMT PAXBP1 CDK9 SMG7 CCNC EED SF3A2 RPLP1 FOXD4L5 BRD8 PPIL2 AQR RPL7L1 POLR2E CMIP LSM5 DENR WDR82 YTHDF2 CHAF1B BRD4 TONSL DEPDC5 PPCS NPAT FEN1 ING3 DCPS RBBP4 NELFCD GEMIN5 DBR1 MED16 DDX6 PTPA PSMG3 BOD1L1 PSMD7 TAF1B SLC35A1 GEMIN4 PPCDC RMI1 SUZ12 ZCRB1 POT1 ARID1A INTS11 HNRNPU ZNG1F RAD51 RPP21 SMARCB1 DALRD3 TTC27 SRSF11 DCTN5 EXOSC2 CCT7 AHCY UBE2D3 USP39 PTBP1 XRN1 XRN2 SMG5 CCT6A SUGP1 UBA52 RNF5 RUVBL1 RPS25 DOHH NCBP2 MCTS1 RBBP5 PSMA2 TRNT1 ZNHIT2 TIPRL NELFB PUF60 UPF1 MTOR TAF6 RTEL1 MAGOH TBCB ITPK1 CFAP20 ASH2L SETD1A SOD1 CCT2 KCTD5 NARS1 PLK4 EPC2 TXNL4A RBM25 COASY BAP1 TSC2 RPS13 SRSF10 PPP6C RCC1 NMNAT1 DYNLL1 KANSL3 TRRAP UBA5 EFTUD2 NPHP1 TSC1 PPP4C SNRPD1 TAF12 PAICS MRPL43 SMG6 DIS3 SMG1 EMC1 SSU72 RPS26 GAPDH INIP PHF5A SAMD4B GEMIN6 TXNL4B NUDCD1 SCAF4 EP400 CNOT9 PSMC6 TRA2B CTPS1 CPSF6 RBM10 TTC14 LSM10 ACTL6A MED25 DDX23 CMTR1 DMAP1 CCT8 BRF2 ENY2 ARMC7 LSM11 HNRNPK PSMG4 PSMC1 MED24 RPLP0 LSM3 HNRNPA3 UROD TELO2 CDC16 CCT5 PCNA NCBP1 ATP6V1D ACLY DHX35 CSE1L GRWD1
Column: media-1.xlsx-Significant_Genes-X_GeneID
Caption: in our screen, 207 genes were high-confidence significant hits (FDR < 1%, Figure 2B, **Table S1**)  Table S1: casTLE Analysis of genome-wide CRISPR knockout screens with mNG-F508delSheet 1: casTLE analysis comparing the sgRNA frequencies in the top 5% mNG-F508del positive cells with those in the unsorted populations from two replicate genome-wide CRISPR knockout screens. Sheet 2: Significant genes from genome-wide screen (FDR < 1%). Sheet 3: Sig. E1 ubiquitin activating enzyme genes. Sheet 4: Sig. E2 ubiquitin conjugating enzyme genes. Sheet 5: Sig. E3 ubiquitin ligase genes. Sheet 6: Sig. chaperone/co-chaperone genes. Sheet 7: Sig. mRNA decay genes

Paper: PMC10515913 (part 1 of 6)
